Paper: PMC6019805
Source: Rummagene, which extracts columns of genes from supplementary tables. Genes are given as human symbols even where the study used another organism, and not in the table's order.

Column: 12885_2018_Article_4550.nxml--Gene_symbol
Caption: pathway overlapping between PRA transgenics and LumB subtype that were in both lists (Table **4**)  Genes contributing to the upregulated oxidative phosphorylation pathway and the downregulated TNFA signaling through NFKB pathway in PRA transgenics and LumA/LumB subtypesTIMM9PDHBIL7RKYNUEGR3EGR1MSCLAMB3BMP2PDE4BNR4A1FOSBKLF2PMEPA1JUNBCD44CCL2IER2ZFP36
Genes (19): BMP2 CCL2 CD44 EGR1 EGR3 FOSB IER2 IL7R JUNB KLF2 KYNU LAMB3 MSC NR4A1 PDE4B PDHB PMEPA1 TIMM9 ZFP36
